Source: Rummagene, which extracts columns of genes from supplementary tables. Genes are given as human symbols even where the study used another organism, and not in the table's order.

Genes (28): GGT1 GSTT1 HSD3B2 IGF1 CYP1A1 CCN5 GSTA1 CYP11A1 GSTP1 TGFB1 CYP19A1 IGF2 HSD3B1 HSD17B6 EPHX1 FOS SERPINA1 HSD17B1 POR CEBPB HSD11B2 CYP4B1 HSD17B2 AHR NQO1 CYP2B6 AKR1C3 CBR1
Column: main.nxml--Gene
Caption: the most altered and consistent of these protein spots were identified by using LC–MS/MS (**Table 5**)  Identification of proteins in 16 2-D gel spots significantly affected by maternal smoking in human term placenta. The proteins are grouped into two networks according to the Ingenuity Pathway Analysis (IPA) (see Supplementary Table 2)SERPINB2SERPINA1PPIBPRDX1FGAVIMCOL1A1KRT8KRT18PNPCA1ATP5F1TAGLN2HBBEFHD1

Genes (15): ATP5PB PNP KRT18 HBB PRDX1 COL1A1 PPIB FGA TAGLN2 SERPINA1 VIM EFHD1 CA1 KRT8 SERPINB2
Column: main.nxml--Gene_symbol

Genes (17): HSD17B1 CCN5 HSD3B1 NFKB1 IGF1 CEBPB CYP4B1 FOS CYP19A1 ACTB IGF2 EPHX1 HSD11B2 AHR KISS1R CYP1A1 CBR1
Column: mmc1.docx-0-Gene

Paper: PMC4991937
